Paper: PMC10165782 (part 3 of 3)
Gene lists read by software from the paper's tables and supplementary files (Rummagene). Names were converted to human gene symbols, whatever the organism studied; row order is not kept.

Column: 40164_2023_402_MOESM5_ESM.csv--Unnamed_0
Caption: In this study, **5**  Additional file 5: Table S5. All the marker genes of the 3 clusters in DC cells
Genes (1526): A1BG ABCA2 ABCE1 ABHD15 ABI1 ABI2 ABI3 ACER3 ACP3 ACSL4 ACTN4 ADA ADAM15 ADAM19 ADAM28 ADAP2 ADD1 ADGRG5 ADISSP AEBP1 AFF3 AGO4 AGPAT5 AGPS AGTPBP1 AGTRAP AHI1 AHNAK AHR AIF1 AKAP10 AKAP17A AKAP9 AKR1C3 AKT1 ALDH5A1 ALG2 ALG5 ALOX5AP AMD1 AMIGO2 ANAPC16 ANAPC5 ANKHD1 ANKRD11 ANKRD12 ANKRD36 ANKRD36B ANKRD39 ANPEP ANTXR2 ANXA1 ANXA11 ANXA5 ANXA6 AOAH AP1S3 AP3B1 AP3S1 APAF1 APBB1IP APC APLP2 APOBEC3G APOBR APOC1 APOL3 APOL6 APP APPL1 ARAP1 ARCN1 ARF1 ARGLU1 ARHGAP17 ARHGAP18 ARHGAP21 ARHGAP26 ARHGAP27 ARHGAP45 ARHGAP9 ARHGEF40 ARHGEF6 ARID1A ARID1B ARID3A ARID4B ARK2N ARL1 ARL6IP1 ARMCX6 ARPIN ARRB1 ASAH1 ASAP1 ASIP ASPH ASPNAT ATE1 ATG101 ATMIN ATOSA ATP10A ATP11A ATP11B ATP13A2 ATP1A1 ATP1B1 ATP2A3 ATP2B1 ATP2B4 ATP2C1 ATP6V0C ATP6V1A ATR ATRX B4GALT1 BACH1 BAG1 BAHCC1 BANK1 BASP1 BBX BCL11A BCL11B BCL6 BCL7A BCL7C BCLAF3 BDP1 BEND6 BET1 BEX4 BICD2 BLCAP BLNK BLOC1S1 BLTP1 BLTP2 BMP2K BMPR2 BROX BSPRY BTAF1 BTG2 BTLA BUB3 C11orf58 C12orf57 C12orf75 C18orf32 C19orf12 C19orf38 C1GALT1C1 C1orf162 C1orf54 C1orf56 C2orf68 C5orf63 C9orf72 CAAP1 CAB39 CACNA2D3 CADM4 CALHM2 CALR CAMK1D CAMK2D CANX CAPG CAPN15 CAPN2 CARD11 CARD16 CASP1 CAT CBFA2T3 CBL CBX4 CCDC186 CCDC50 CCDC6 CCDC69 CCDC88A CCL5 CCNB1IP1 CCND2 CCNY CCPG1 CCR2 CD163 CD164 CD1C CD1D CD1E CD2 CD200R1 CD247 CD2AP CD300C CD300E CD320 CD33 CD3D CD3E CD3G CD52 CD59 CD6 CD68 CD69 CD7 CD79B CD83 CD86 CD8A CD93 CD99 CDC14A CDC40 CDC42EP3 CDC42SE1 CDC50A CDC73 CDCA7L CDH23 CDK19 CDK2AP2 CDKN1B CDKN2D CDYL CEBPA CEBPB CEBPD CEP162 CEP170 CEP350 CEP68 CEP95 CEPT1 CERS6 CERT1 CFAP119 CFLAR CFP CGAS CHAMP1 CHD1 CHD4 CHD9 CHML CHST12 CIAO1 CIB1 CIB2 CIITA CKS2 CLASP2 CLCN5 CLEC10A CLEC12A CLEC4C CLEC7A CLIC2 CLIC3 CLIP1 CLMN CLN8 CLTC CMIP CMKLR1 CMTM3 CNIH4 CNOT11 CNP CNPY3 COBLL1 COL24A1 COL26A1 COMMD3 COPA COQ4 CORO1C COTL1 CPEB4 CPLANE1 CPM CPNE3 CPSF2 CPT1A CPVL CREB3L2 CREB5 CREBBP CREG1 CRIM1 CRTAP CRYBG1 CRYBG3 CRYL1 CSF2RB CSF3R CSNK1E CST7 CSTA CSTB CTBP2 CTNNA1 CTR9 CTSB CTSC CTSH CUEDC1 CUL3 CUL4B CUX1 CUX2 CXCR3 CXCR4 CXXC5 CYB561A3 CYBB CYFIP1 CYFIP2 CYP46A1 CYRIA CYSLTR1 CYSTM1 CYTH4 DAAM1 DAB2 DACH1 DAD1 DAP DAPK2 DCAF7 DCK DCPS DCTN1 DDAH2 DDB1 DDI2 DDT DDX3Y DDX50 DECR1 DEGS1 DENND5B DERL3 DGKZ DHRS7 DICER1 DIP2A DIPK2A DISC1 DLGAP4 DLST DMXL2 DNAJA1 DNAJB1 DNAJB9 DNAJC1 DNAJC7 DNAJC9 DNASE1L3 DNM1L DNM2 DOCK10 DOCK11 DOCK5 DOCK8 DOK2 DPP4 DPPA4 DPYD DR1 DRD4 DSE DSN1 DST DSTN DTNBP1 DTWD1 DTX3L DTX4 DUSP1 DUSP2 DUSP5 DYNC2I1 DYNLT1 DYRK2 E2F5 ECHDC1 EEA1 EEF2K EFR3A EGLN3 EHBP1L1 EIF1AY EIF2S3 EIF4A3 EIF4B EIF4EBP3 EIF4ENIF1 EIF4G1 EIF4G2 ELMO1 EMB EMC7 EMILIN1 EMILIN2 EMP3 ENHO ENPP2 ENTPD1 ENTPD4 EPB41L2 EPHA2 EPHB1 EPSTI1 ERAP2 ERCC1 ERCC6L2 ERLN ERN1 ERO1A ERP29 ETS1 ETS2 ETV6 EVA1B EVI2A EVI5 EVL EXOC5 EXOSC1 EXOSC5 EXOSC8 FAABTP FAM110A FAM117B FAM120A FAM133B FAM20B FBXL5 FBXW5 FCGR1A FCGRT FCHSD2 FCMR FCN1 FCRLA FDX2 FERMT3 FEZ2 FGD2 FGD4 FGFR1 FGL2 FGR FHIP1A FIP1L1 FKBP15 FLI1 FLNA FLNB FMNL1 FMNL3 FNDC3B FNIP2 FOS FOSB FRMD4B FUS FUT7 FUZ FYN FZD2 FZD3 G3BP1 GAA GALK1 GALNT2 GANAB GAPDH GAPT GAS6 GAS7 GATD3 GBP1 GBP3 GCNT1 GGA2 GGH GIGYF2 GIMAP2 GIMAP4 GIMAP7 GIMAP8 GLB1 GLCCI1 GLCE GLG1 GLRX5 GLT1D1 GLT8D1 GLUD1 GMFG GNA12 GNAQ GNB1 GNB4 GNG7 GOLGB1 GPAT3 GPATCH11 GPM6B GPR183 GPRIN3 GPX7 GRAMD1B GRK3 GSE1 GSPT1 GTF2A1 GTF2IRD2B GXYLT1 GYPC GZMA GZMB GZMK GZMM HACD4 HADHB HBEGF HCK HEBP1 HECA HELLS HERPUD1 HEXA HHEX HIF1A HIGD1A HIPK2 HIVEP1 HLA-DQA1 HLA-DQB1 HLA-DRB5 HLTF HMOX1 HNMT HNRNPA0 HOPX HP1BP3 HS3ST1 HS3ST3B1 HSD17B4 HSP90B1 HSPA13 HSPA5 HSPG2 HVCN1 IARS2 ICA1L ICAM3 ID2 IDH3A IDS IER2 IER5 IFI30 IFI6 IFITM1 IFITM2 IFITM3 IFNAR2 IFNGR1 IFNLR1 IGBP1 IGF2R IGFBP3 IGFBP7 IGFLR1 IGSF6 IKZF1 IKZF3 IL10RA IL13RA1 IL17RA IL18 IL18R1 IL1B IL32 IL3RA IL6R IL7R IMPA1 INPP4A INPP5D INTS6 IPO7 IQGAP2 IRAK3 IRF2BP2 IRF2BPL IRF4 IRF5 IRF7 IRF8 ISG15 ITCH ITGAX ITGB1 ITGB2 ITM2A ITM2C ITPR1 ITPR2 ITPRID2 ITPRIPL2 ITSN2 IVNS1ABP JAK2 JCHAIN JKAMP JPT1 JUNB KCNE3 KCNK10 KCNK17 KCNK6 KCTD12 KCTD5 KDM1B KDM2A KDM4B KDM7A KHDC4 KIAA2013 KIF22 KIF5B KIRREL3 KLC1 KLF10 KLF13 KLF2 KLF3 KLF4 KLHL2 KLHL33 KLHL5 KLHL6 KMT2B KMT2C KRI1 KRT10 KRTCAP2 KTN1 L3MBTL3 LACTB LAIR1 LAMP1 LAMP5 LAMTOR2 LAMTOR5 LARP1 LAT2 LBR LCORL LCP2 LDLRAD4 LEMD3 LENG8 LGALS1 LGALS2 LGALS3 LGALS9 LGMN LHFPL2 LILRA2 LILRA4 LILRB1 LILRB3 LILRB4 LIMD1 LIMD2 LIME1 LIMS1 LIPA LMAN1 LMO2 LNPEP LPCAT2 LPP LRCH3 LRP1 LRP8 LRPPRC LRRC25 LRRC26 LRRC36 LRRC75A LRRC8C LRRK2 LSM8 LST1 LTB LTB4R LTK LY6E LY75 LY86 LY9 LYN LYSMD2 LYST LYZ LZIC MACF1 MAFG MAGED1 MAGOHB MAN1A1 MAN1A2 MAN2A1 MAN2B1 MANF MAP1A MAP1LC3B MAP2K6 MAP3K1 MAP3K2 MAP3K20 MAP3K3 MAP4 MAP4K4 MAP7D1 MAPK1IP1L MAPKAPK2 MAPKAPK3 MAPRE2 MARCHF1 MARCHF2 MARCHF9 MARCKS MAST3 MAT2A MAVS MBD3 MBNL3 MCC MCM6 MCOLN1 MCOLN2 MCTP1 MDFIC MDM4 MDN1 MDP1 MED13 MED13L METRNL MFSD1 MFSD12 MGA MGAT2 MGAT4A MIA3 MICAL2 MIDEAS MIEN1 MIIP MILR1 MIS18BP1 MKRN1 MLEC MMP23B MMRN1 MNAT1 MNDA MORF4L2 MPEG1 MPP7 MPST MPZL1 MRC1 MRPL15 MRPL36 MRPS10 MRPS24 MS4A7 MSH6 MSI2 MSL3 MSN MSR1 MSRB3 MT-ATP8 MT-ND6 MT2A MTCL2 MTHFR MTMR1 MTURN MYADM MYB MYBL2 MYCBP MYO15B MYO18A MYO1E MYO1F MYOF MZB1 N4BP2 N4BP2L1 NAA38 NAAA NABP1 NADK NAE1 NAIP NAV1 NBPF14 NCBP2AS2 NCF1 NCF2 NCKAP1L NCOA2 NCOA3 NCOA7 NCOR2 NDRG1 NDRG2 NDUFA3 NDUFAF2 NECTIN1 NEK8 NFAT5 NFATC2IP NFE2L2 NFIC NFKBIA NFU1 NFX1 NGLY1 NIBAN1 NIBAN3 NIN NIPA1 NIPA2 NIPBL NIPSNAP3A NKG7 NLRP1 NLRP7 NMT1 NONO NOPCHAP1 NOSIP NOTCH4 NPC1 NPC2 NPEPPS NQO2 NR4A1 NRDC NREP NRP1 NSD2 NSMAF NTAN1 NUCB1 NUCB2 NUDT16 NUDT17 NUDT3 NUFIP2 NUMA1 NUP188 NUP62 NUS1 OAS1 OCIAD2 ODC1 ODF2L OFD1 OGFRL1 OGT OPN3 ORC3 ORMDL2 OSBPL9 OSCAR OSTC OTUD1 OXR1 P2RY13 P2RY14 P3H2 P4HB PACS2 PACSIN1 PACSIN2 PAG1 PAIP1 PAK1 PALD1 PAPLN PARK7 PARP10 PARP14 PARP4 PARP8 PARP9 PARVB PAXX PBX3 PCM1 PCMTD1 PCNT PCNX1 PDCD10 PDCD2L PDCD4 PDIA4 PDIA6 PDK4 PDPK1 PDS5B PDXP PEF1 PET100 PFKFB2 PGM2 PGM2L1 PGM3 PHACTR1 PHACTR2 PHB1 PHC3 PHEX PHF14 PHF21A PHKB PICALM PIK3AP1 PIK3C2A PIK3CD PIK3CG PILRA PIM3 PIN1 PKIB PKN1 PLAAT3 PLAAT4 PLAC8 PLBD1 PLCB2 PLD3 PLD4 PLEK PLEKHA5 PLEKHB2 PLEKHO2 PLIN3 PLP2 PLSCR1 PLVAP PLXDC2 PLXNA4 PLXNC1 PMEPA1 POLB POLG POLR1H POR POU2F2 PPA1 PPARA PPCDC PPIB PPIP5K2 PPM1F PPM1G PPM1J PPM1K PPP1R14A PPP1R14B PPP1R15A PPP1R16B PPP1R2 PPP4R3A PPP4R3B PPP6R1 PPT1 PRAG1 PRCP PRELID1 PREX1 PRF1 PRIM2 PRKACB PRKAG2 PRKAR1A PRKCB PRMT7 PROC PRPF38B PRR5L PRRC1 PRXL2A PSD4 PSIP1 PSMB9 PSMC5 PSMD12 PSMD9 PSME2 PSTPIP2 PTBP3 PTCRA PTGDS PTGER4 PTGS2 PTMS PTP4A3 PTPA PTPN1 PTPN2 PTPRA PTPRE PTPRS PYGL QDPR R3HDM1 RAB15 RAB20 RAB31 RAB32 RAB4B RABAC1 RABGAP1L RABL6 RAC2 RAD23B RAD50 RAP1GDS1 RASD1 RASSF4 RB1 RBBP4 RBBP6 RBBP7 RBL1 RBM10 RBM26 RBM47 RBM6 RBPJ RBX1 RC3H1 RECQL5 RELL2 REPIN1 RERE RETN REV1 REX1BD RFLNB RGS2 RGS7 RHBDF2 RHOQ RIMS3 RIN3 RIOK3 RIOX2 RIPOR1 RMC1 RMDN3 RNASE6 RNASEH2B RNASEL RNF149 RNF213 RNF5 RNH1 RNPEP RPA2 RPN1 RPN2 RPP21 RPP25 RPS4Y1 RPS6KA2 RPS6KA4 RRBP1 RREB1 RRP7A RSKR RTF2 RTN1 RTP4 RUBCN RUBCNL RUNDC1 RUNX2 S100A10 S100A4 S100PBP SAMD1 SAMD3 SAMD9L SAP30BP SAT1 SBF2 SBNO1 SCAF11 SCAMP1 SCAMP5 SCARB1 SCARB2 SCIMP SCLT1 SCN9A SCT SDCBP SDHAF3 SEC11C SEC14L1 SEC16A SEC31A SEC61A1 SEC61B SEC61G SEL1L3 SELENOF SELENOS SELENOT SELL SELPLG SEMA3C SEMA4D SENP6 SEPHS1 SEPTIN1 SEPTIN11 SEPTIN6 SEPTIN9 SERPINA1 SERPINB6 SERPINB8 SERPINF1 SERPINF2 SERTAD2 SESN3 SESTD1 SETBP1 SETD2 SETD3 SETX SFMBT2 SFT2D1 SFT2D2 SGK1 SGK3 SGSM3 SH2D3C SH3BP2 SH3KBP1 SHD SHTN1 SIDT1 SIGLEC6 SIN3A SINHCAF SIRAL2 SIT1 SIVA1 SKAP1 SKAP2 SKIC3 SLA2 SLAMF7 SLC12A3 SLC12A7 SLC12A9 SLC15A4 SLC1A5 SLC20A1 SLC25A24 SLC25A37 SLC27A3 SLC2A1 SLC2A4RG SLC2A6 SLC30A5 SLC31A1 SLC35E2B SLC35E3 SLC35F3 SLC35H1 SLC38A1 SLC39A6 SLC3A2 SLC40A1 SLC41A2 SLC44A2 SLC6A6 SLC71A2 SLC7A11 SLC7A5 SLC8A1 SLC9A7 SLC9A9 SLCO3A1 SLITRK5 SLK SLTM SLX9 SMAD2 SMAP1 SMAP2 SMARCA5 SMARCAL1 SMARCB1 SMC1A SMC6 SMIM14 SMIM19 SMIM3 SMIM30 SMIM5 SMPD3 SMS SNAPC1 SNRNP25 SNRNP27 SNRPN SNX30 SNX9 SORL1 SOS1 SOX4 SP100 SP140L SP3 SP4 SPART SPAST SPATA13 SPATS2L SPCS1 SPCS2 SPCS3 SPECC1 SPG7 SPI1 SPIB SPMIP4 SPNS3 SPOCK2 SPOPL SPTLC2 SREK1 SRP14 SRP19 SRPRA SRSF10 SSBP4 SSR3 SSR4 SSX2IP ST14 ST3GAL2 ST3GAL4 ST3GAL6 ST6GALNAC4 STAM2 STAMBPL1 STAT6 STAU1 STK11IP STK38L STMN1 STRBP STT3A STT3B STX10 STX3 STX7 SULF2 SULT1A1 SUPT5H SURF2 SUSD1 SUSD3 SUSD6 SVIP SYCP2L SYK SYNRG SYS1 SYTL1 TACC1 TAF1 TAF1A TAF7 TAGLN2 TAOK1 TARBP1 TASP1 TATDN3 TBC1D14 TBC1D15 TBC1D4 TBCC TBL1XR1 TCF3 TCF4 TCL1A TDRD3 TENT5A TEP1 TES TET2 TET3 TEX2 TFRC TGFBI TGFBR2 THOC2 TIFAB TIMM13 TIMP1 TIMP2 TLE5 TLK1 TLR2 TLR4 TLR7 TLR9 TM2D1 TM7SF2 TM9SF2 TM9SF3 TMCO1 TMED10 TMED2 TMED4 TMED9 TMEM101 TMEM109 TMEM123 TMEM141 TMEM161A TMEM205 TMEM208 TMEM238 TMEM263 TMEM268 TMEM38B TMEM53 TMEM63A TMEM8B TMIGD2 TMT1A TNFAIP2 TNFAIP3 TNFRSF17 TNFRSF21 TNFSF10 TNKS2 TNNI2 TNPO3 TNRC18 TNS3 TOB1 TOP2B TP53BP1 TP53I11 TP53I13 TPI1 TPM1 TPM2 TPP1 TPST2 TRAF4 TRAM1 TRDMT1 TRIM22 TRIM38 TRIP11 TRIP12 TRIP6 TRPM2 TRPS1 TSC22D2 TSC22D3 TSLIG1 TSPAN13 TSPAN3 TSPAN32 TSPO TSTD1 TTC14 TTC17 TTC24 TTC3 TTC33 TTC39A TTL TUBA1A TUBA4A TUBB TUBB6 TULP4 TUSC2 TUT4 TXN TXNDC5 TYMP UBE2E3 UBE2J1 UBE2K UBE2S UBE3A UBN1 UBP1 UBR2 UBR5 UBTF UCP2 UFM1 UGCG ULK1 UNC93B1 UQCRC1 USF2 USP1 USP10 USP11 USP15 USP24 USP3 USP32 USP4 USP40 USP9Y UTRN VAMP5 VAMP8 VASH1 VASH2 VASP VAV3 VCAN VEGFB VEZF1 VKORC1 VKORC1L1 VPS13A VPS36 VSIR WARS1 WASF1 WDFY3 WDFY4 WDR1 WDR48 WSB1 XAF1 XBP1 XPO7 YBX3 YIPF5 YPEL1 YPEL5 YWHAG YWHAH ZBTB10 ZBTB33 ZBTB37 ZBTB38 ZBTB7B ZC3HAV1 ZCCHC2 ZDHHC17 ZDHHC18 ZDHHC21 ZDHHC4 ZEB1 ZEB2 ZFAND5 ZFAT ZFHX3 ZFP36L1 ZFY ZFYVE16 ZFYVE26 ZMAT5 ZMYM2 ZMYND11 ZNF106 ZNF148 ZNF175 ZNF37A ZNF385A ZNF385C ZNF394 ZNF428 ZNF516 ZNF524 ZNF562 ZNF589 ZNF652 ZNF706 ZNF791 ZNF827 ZNG1A ZNRF2 ZYG11B ZYX

Column: 40164_2023_402_MOESM5_ESM.csv--gene
Caption: In this study, **5**  Additional file 5: Table S5. All the marker genes of the 3 clusters in DC cells
Genes (1525): A1BG ABCA2 ABCE1 ABHD15 ABI1 ABI2 ABI3 ACER3 ACP3 ACSL4 ACTN4 ADA ADAM15 ADAM19 ADAM28 ADAP2 ADD1 ADGRG5 ADISSP AEBP1 AFF3 AGO4 AGPAT5 AGPS AGTPBP1 AGTRAP AHI1 AHNAK AHR AIF1 AKAP10 AKAP17A AKAP9 AKR1C3 AKT1 ALDH5A1 ALG2 ALG5 ALOX5AP AMD1 AMIGO2 ANAPC16 ANAPC5 ANKHD1 ANKRD11 ANKRD12 ANKRD36 ANKRD36B ANKRD39 ANPEP ANTXR2 ANXA1 ANXA11 ANXA5 ANXA6 AOAH AP1S3 AP3B1 AP3S1 APAF1 APBB1IP APC APLP2 APOBEC3G APOBR APOC1 APOL3 APOL6 APP APPL1 ARAP1 ARCN1 ARF1 ARGLU1 ARHGAP17 ARHGAP18 ARHGAP21 ARHGAP26 ARHGAP27 ARHGAP45 ARHGAP9 ARHGEF40 ARHGEF6 ARID1A ARID1B ARID3A ARID4B ARK2N ARL1 ARL6IP1 ARMCX6 ARPIN ARRB1 ASAH1 ASAP1 ASIP ASPH ASPNAT ATE1 ATG101 ATMIN ATOSA ATP10A ATP11A ATP11B ATP13A2 ATP1A1 ATP1B1 ATP2A3 ATP2B1 ATP2B4 ATP2C1 ATP6V0C ATP6V1A ATR ATRX B4GALT1 BACH1 BAG1 BAHCC1 BANK1 BASP1 BBX BCL11A BCL11B BCL6 BCL7A BCL7C BCLAF3 BDP1 BEND6 BET1 BEX4 BICD2 BLCAP BLNK BLOC1S1 BLTP1 BLTP2 BMP2K BMPR2 BROX BSPRY BTAF1 BTG2 BTLA BUB3 C11orf58 C12orf57 C12orf75 C18orf32 C19orf12 C19orf38 C1GALT1C1 C1orf162 C1orf54 C1orf56 C2orf68 C5orf63 C9orf72 CAAP1 CAB39 CACNA2D3 CADM4 CALHM2 CALR CAMK1D CAMK2D CANX CAPG CAPN15 CAPN2 CARD11 CARD16 CASP1 CAT CBFA2T3 CBL CBX4 CCDC186 CCDC50 CCDC6 CCDC69 CCDC88A CCL5 CCNB1IP1 CCND2 CCNY CCPG1 CCR2 CD163 CD164 CD1C CD1D CD1E CD2 CD200R1 CD247 CD2AP CD300C CD300E CD320 CD33 CD3D CD3E CD3G CD52 CD59 CD6 CD68 CD69 CD7 CD79B CD83 CD86 CD8A CD93 CD99 CDC14A CDC40 CDC42EP3 CDC42SE1 CDC50A CDC73 CDCA7L CDH23 CDK19 CDK2AP2 CDKN1B CDKN2D CDYL CEBPA CEBPB CEBPD CEP162 CEP170 CEP350 CEP68 CEP95 CEPT1 CERS6 CERT1 CFAP119 CFLAR CFP CGAS CHAMP1 CHD1 CHD4 CHD9 CHML CHST12 CIAO1 CIB1 CIB2 CIITA CKS2 CLASP2 CLCN5 CLEC10A CLEC12A CLEC4C CLEC7A CLIC2 CLIC3 CLIP1 CLMN CLN8 CLTC CMIP CMKLR1 CMTM3 CNIH4 CNOT11 CNP CNPY3 COBLL1 COL24A1 COL26A1 COMMD3 COPA COQ4 CORO1C COTL1 CPEB4 CPLANE1 CPM CPNE3 CPSF2 CPT1A CPVL CREB3L2 CREB5 CREBBP CREG1 CRIM1 CRTAP CRYBG1 CRYBG3 CRYL1 CSF2RB CSF3R CSNK1E CST7 CSTA CSTB CTBP2 CTNNA1 CTR9 CTSB CTSC CTSH CUEDC1 CUL3 CUL4B CUX1 CUX2 CXCR3 CXCR4 CXXC5 CYB561A3 CYBB CYFIP1 CYFIP2 CYP46A1 CYRIA CYSLTR1 CYSTM1 CYTH4 DAAM1 DAB2 DACH1 DAD1 DAP DAPK2 DCAF7 DCK DCPS DCTN1 DDAH2 DDB1 DDI2 DDT DDX3Y DDX50 DECR1 DEGS1 DENND5B DERL3 DGKZ DHRS7 DICER1 DIP2A DIPK2A DISC1 DLGAP4 DLST DMXL2 DNAJA1 DNAJB1 DNAJB9 DNAJC1 DNAJC7 DNAJC9 DNASE1L3 DNM1L DNM2 DOCK10 DOCK11 DOCK5 DOCK8 DOK2 DPP4 DPPA4 DPYD DR1 DRD4 DSE DSN1 DST DSTN DTNBP1 DTWD1 DTX3L DTX4 DUSP1 DUSP2 DUSP5 DYNC2I1 DYNLT1 DYRK2 E2F5 ECHDC1 EEA1 EEF2K EFR3A EGLN3 EHBP1L1 EIF1AY EIF2S3 EIF4A3 EIF4B EIF4EBP3 EIF4ENIF1 EIF4G1 EIF4G2 ELMO1 EMB EMC7 EMILIN1 EMILIN2 EMP3 ENHO ENPP2 ENTPD1 ENTPD4 EPB41L2 EPHA2 EPHB1 EPSTI1 ERAP2 ERCC1 ERCC6L2 ERLN ERN1 ERO1A ERP29 ETS1 ETS2 ETV6 EVA1B EVI2A EVI5 EVL EXOC5 EXOSC1 EXOSC5 EXOSC8 FAABTP FAM110A FAM117B FAM120A FAM133B FAM20B FBXL5 FBXW5 FCGR1A FCGRT FCHSD2 FCMR FCN1 FCRLA FDX2 FERMT3 FEZ2 FGD2 FGD4 FGL2 FGR FHIP1A FIP1L1 FKBP15 FLI1 FLNA FLNB FMNL1 FMNL3 FNDC3B FNIP2 FOS FOSB FRMD4B FUS FUT7 FUZ FYN FZD2 FZD3 G3BP1 GAA GALK1 GALNT2 GANAB GAPDH GAPT GAS6 GAS7 GATD3 GBP1 GBP3 GCNT1 GGA2 GGH GIGYF2 GIMAP2 GIMAP4 GIMAP7 GIMAP8 GLB1 GLCCI1 GLCE GLG1 GLRX5 GLT1D1 GLT8D1 GLUD1 GMFG GNA12 GNAQ GNB1 GNB4 GNG7 GOLGB1 GPAT3 GPATCH11 GPM6B GPR183 GPRIN3 GPX7 GRAMD1B GRK3 GSE1 GSPT1 GTF2A1 GTF2IRD2B GXYLT1 GYPC GZMA GZMB GZMK GZMM HACD4 HADHB HBEGF HCK HEBP1 HECA HELLS HERPUD1 HEXA HHEX HIF1A HIGD1A HIPK2 HIVEP1 HLA-DQA1 HLA-DQB1 HLA-DRB5 HLTF HMOX1 HNMT HNRNPA0 HOPX HP1BP3 HS3ST1 HS3ST3B1 HSD17B4 HSP90B1 HSPA13 HSPA5 HSPG2 HVCN1 IARS2 ICA1L ICAM3 ID2 IDH3A IDS IER2 IER5 IFI30 IFI6 IFITM1 IFITM2 IFITM3 IFNAR2 IFNGR1 IFNLR1 IGBP1 IGF2R IGFBP3 IGFBP7 IGFLR1 IGSF6 IKZF1 IKZF3 IL10RA IL13RA1 IL17RA IL18 IL18R1 IL1B IL32 IL3RA IL6R IL7R IMPA1 INPP4A INPP5D INTS6 IPO7 IQGAP2 IRAK3 IRF2BP2 IRF2BPL IRF4 IRF5 IRF7 IRF8 ISG15 ITCH ITGAX ITGB1 ITGB2 ITM2A ITM2C ITPR1 ITPR2 ITPRID2 ITPRIPL2 ITSN2 IVNS1ABP JAK2 JCHAIN JKAMP JPT1 JUNB KCNE3 KCNK10 KCNK17 KCNK6 KCTD12 KCTD5 KDM1B KDM2A KDM4B KDM7A KHDC4 KIAA2013 KIF22 KIF5B KIRREL3 KLC1 KLF10 KLF13 KLF2 KLF3 KLF4 KLHL2 KLHL33 KLHL5 KLHL6 KMT2B KMT2C KRI1 KRT10 KRTCAP2 KTN1 L3MBTL3 LACTB LAIR1 LAMP1 LAMP5 LAMTOR2 LAMTOR5 LARP1 LAT2 LBR LCORL LCP2 LDLRAD4 LEMD3 LENG8 LGALS1 LGALS2 LGALS3 LGALS9 LGMN LHFPL2 LILRA2 LILRA4 LILRB1 LILRB3 LILRB4 LIMD1 LIMD2 LIME1 LIMS1 LIPA LMAN1 LMO2 LNPEP LPCAT2 LPP LRCH3 LRP1 LRP8 LRPPRC LRRC25 LRRC26 LRRC36 LRRC75A LRRC8C LRRK2 LSM8 LST1 LTB LTB4R LTK LY6E LY75 LY86 LY9 LYN LYSMD2 LYST LYZ LZIC MACF1 MAFG MAGED1 MAGOHB MAN1A1 MAN1A2 MAN2A1 MAN2B1 MANF MAP1A MAP1LC3B MAP2K6 MAP3K1 MAP3K2 MAP3K20 MAP3K3 MAP4 MAP4K4 MAP7D1 MAPK1IP1L MAPKAPK2 MAPKAPK3 MAPRE2 MARCHF1 MARCHF2 MARCHF9 MARCKS MAST3 MAT2A MAVS MBD3 MBNL3 MCC MCM6 MCOLN1 MCOLN2 MCTP1 MDFIC MDM4 MDN1 MDP1 MED13 MED13L METRNL MFSD1 MFSD12 MGA MGAT2 MGAT4A MIA3 MICAL2 MIDEAS MIEN1 MIIP MILR1 MIS18BP1 MKRN1 MLEC MMP23B MMRN1 MNAT1 MNDA MORF4L2 MPEG1 MPP7 MPST MPZL1 MRC1 MRPL15 MRPL36 MRPS10 MRPS24 MS4A7 MSH6 MSI2 MSL3 MSN MSR1 MSRB3 MT-ATP8 MT-ND6 MT2A MTCL2 MTHFR MTMR1 MTURN MYADM MYB MYBL2 MYCBP MYO15B MYO18A MYO1E MYO1F MYOF MZB1 N4BP2 N4BP2L1 NAA38 NAAA NABP1 NADK NAE1 NAIP NAV1 NBPF14 NCBP2AS2 NCF1 NCF2 NCKAP1L NCOA2 NCOA3 NCOA7 NCOR2 NDRG1 NDRG2 NDUFA3 NDUFAF2 NECTIN1 NEK8 NFAT5 NFATC2IP NFE2L2 NFIC NFKBIA NFU1 NFX1 NGLY1 NIBAN1 NIBAN3 NIN NIPA1 NIPA2 NIPBL NIPSNAP3A NKG7 NLRP1 NLRP7 NMT1 NONO NOPCHAP1 NOSIP NOTCH4 NPC1 NPC2 NPEPPS NQO2 NR4A1 NRDC NREP NRP1 NSD2 NSMAF NTAN1 NUCB1 NUCB2 NUDT16 NUDT17 NUDT3 NUFIP2 NUMA1 NUP188 NUP62 NUS1 OAS1 OCIAD2 ODC1 ODF2L OFD1 OGFRL1 OGT OPN3 ORC3 ORMDL2 OSBPL9 OSCAR OSTC OTUD1 OXR1 P2RY13 P2RY14 P3H2 P4HB PACS2 PACSIN1 PACSIN2 PAG1 PAIP1 PAK1 PALD1 PAPLN PARK7 PARP10 PARP14 PARP4 PARP8 PARP9 PARVB PAXX PBX3 PCM1 PCMTD1 PCNT PCNX1 PDCD10 PDCD2L PDCD4 PDIA4 PDIA6 PDK4 PDPK1 PDS5B PDXP PEF1 PET100 PFKFB2 PGM2 PGM2L1 PGM3 PHACTR1 PHACTR2 PHB1 PHC3 PHEX PHF14 PHF21A PHKB PICALM PIK3AP1 PIK3C2A PIK3CD PIK3CG PILRA PIM3 PIN1 PKIB PKN1 PLAAT3 PLAAT4 PLAC8 PLBD1 PLCB2 PLD3 PLD4 PLEK PLEKHA5 PLEKHB2 PLEKHO2 PLIN3 PLP2 PLSCR1 PLVAP PLXDC2 PLXNA4 PLXNC1 PMEPA1 POLB POLG POLR1H POR POU2F2 PPA1 PPARA PPCDC PPIB PPIP5K2 PPM1F PPM1G PPM1J PPM1K PPP1R14A PPP1R14B PPP1R15A PPP1R16B PPP1R2 PPP4R3A PPP4R3B PPP6R1 PPT1 PRAG1 PRCP PRELID1 PREX1 PRF1 PRIM2 PRKACB PRKAG2 PRKAR1A PRKCB PRMT7 PROC PRPF38B PRR5L PRRC1 PRXL2A PSD4 PSIP1 PSMB9 PSMC5 PSMD12 PSMD9 PSME2 PSTPIP2 PTBP3 PTCRA PTGDS PTGER4 PTGS2 PTMS PTP4A3 PTPA PTPN1 PTPN2 PTPRA PTPRE PTPRS PYGL QDPR R3HDM1 RAB15 RAB20 RAB31 RAB32 RAB4B RABAC1 RABGAP1L RABL6 RAC2 RAD23B RAD50 RAP1GDS1 RASD1 RASSF4 RB1 RBBP4 RBBP6 RBBP7 RBL1 RBM10 RBM26 RBM47 RBM6 RBPJ RBX1 RC3H1 RECQL5 RELL2 REPIN1 RERE RETN REV1 REX1BD RFLNB RGS2 RGS7 RHBDF2 RHOQ RIMS3 RIN3 RIOK3 RIOX2 RIPOR1 RMC1 RMDN3 RNASE6 RNASEH2B RNASEL RNF149 RNF213 RNF5 RNH1 RNPEP RPA2 RPN1 RPN2 RPP21 RPP25 RPS4Y1 RPS6KA2 RPS6KA4 RRBP1 RREB1 RRP7A RSKR RTF2 RTN1 RTP4 RUBCN RUBCNL RUNDC1 RUNX2 S100A10 S100A4 S100PBP SAMD1 SAMD3 SAMD9L SAP30BP SAT1 SBF2 SBNO1 SCAF11 SCAMP1 SCAMP5 SCARB1 SCARB2 SCIMP SCLT1 SCN9A SCT SDCBP SDHAF3 SEC11C SEC14L1 SEC16A SEC31A SEC61A1 SEC61B SEC61G SEL1L3 SELENOF SELENOS SELENOT SELL SELPLG SEMA3C SEMA4D SENP6 SEPHS1 SEPTIN1 SEPTIN11 SEPTIN6 SEPTIN9 SERPINA1 SERPINB6 SERPINB8 SERPINF1 SERPINF2 SERTAD2 SESN3 SESTD1 SETBP1 SETD2 SETD3 SETX SFMBT2 SFT2D1 SFT2D2 SGK1 SGK3 SGSM3 SH2D3C SH3BP2 SH3KBP1 SHD SHTN1 SIDT1 SIGLEC6 SIN3A SINHCAF SIRAL2 SIT1 SIVA1 SKAP1 SKAP2 SKIC3 SLA2 SLAMF7 SLC12A3 SLC12A7 SLC12A9 SLC15A4 SLC1A5 SLC20A1 SLC25A24 SLC25A37 SLC27A3 SLC2A1 SLC2A4RG SLC2A6 SLC30A5 SLC31A1 SLC35E2B SLC35E3 SLC35F3 SLC35H1 SLC38A1 SLC39A6 SLC3A2 SLC40A1 SLC41A2 SLC44A2 SLC6A6 SLC71A2 SLC7A11 SLC7A5 SLC8A1 SLC9A7 SLC9A9 SLCO3A1 SLITRK5 SLK SLTM SLX9 SMAD2 SMAP1 SMAP2 SMARCA5 SMARCAL1 SMARCB1 SMC1A SMC6 SMIM14 SMIM19 SMIM3 SMIM30 SMIM5 SMPD3 SMS SNAPC1 SNRNP25 SNRNP27 SNRPN SNX30 SNX9 SORL1 SOS1 SOX4 SP100 SP140L SP3 SP4 SPART SPAST SPATA13 SPATS2L SPCS1 SPCS2 SPCS3 SPECC1 SPG7 SPI1 SPIB SPMIP4 SPNS3 SPOCK2 SPOPL SPTLC2 SREK1 SRP14 SRP19 SRPRA SRSF10 SSBP4 SSR3 SSR4 SSX2IP ST14 ST3GAL2 ST3GAL4 ST3GAL6 ST6GALNAC4 STAM2 STAMBPL1 STAT6 STAU1 STK11IP STK38L STMN1 STRBP STT3A STT3B STX10 STX3 STX7 SULF2 SULT1A1 SUPT5H SURF2 SUSD1 SUSD3 SUSD6 SVIP SYCP2L SYK SYNRG SYS1 SYTL1 TACC1 TAF1 TAF1A TAF7 TAGLN2 TAOK1 TARBP1 TASP1 TATDN3 TBC1D14 TBC1D15 TBC1D4 TBCC TBL1XR1 TCF3 TCF4 TCL1A TDRD3 TENT5A TEP1 TES TET2 TET3 TEX2 TFRC TGFBI TGFBR2 THOC2 TIFAB TIMM13 TIMP1 TIMP2 TLE5 TLK1 TLR2 TLR4 TLR7 TLR9 TM2D1 TM7SF2 TM9SF2 TM9SF3 TMCO1 TMED10 TMED2 TMED4 TMED9 TMEM101 TMEM109 TMEM123 TMEM141 TMEM161A TMEM205 TMEM208 TMEM238 TMEM263 TMEM268 TMEM38B TMEM53 TMEM63A TMEM8B TMIGD2 TMT1A TNFAIP2 TNFAIP3 TNFRSF17 TNFRSF21 TNFSF10 TNKS2 TNNI2 TNPO3 TNRC18 TNS3 TOB1 TOP2B TP53BP1 TP53I11 TP53I13 TPI1 TPM1 TPM2 TPP1 TPST2 TRAF4 TRAM1 TRDMT1 TRIM22 TRIM38 TRIP11 TRIP12 TRIP6 TRPM2 TRPS1 TSC22D2 TSC22D3 TSLIG1 TSPAN13 TSPAN3 TSPAN32 TSPO TSTD1 TTC14 TTC17 TTC24 TTC3 TTC33 TTC39A TTL TUBA1A TUBA4A TUBB TUBB6 TULP4 TUSC2 TUT4 TXN TXNDC5 TYMP UBE2E3 UBE2J1 UBE2K UBE2S UBE3A UBN1 UBP1 UBR2 UBR5 UBTF UCP2 UFM1 UGCG ULK1 UNC93B1 UQCRC1 USF2 USP1 USP10 USP11 USP15 USP24 USP3 USP32 USP4 USP40 USP9Y UTRN VAMP5 VAMP8 VASH1 VASH2 VASP VAV3 VCAN VEGFB VEZF1 VKORC1 VKORC1L1 VPS13A VPS36 VSIR WARS1 WASF1 WDFY3 WDFY4 WDR1 WDR48 WSB1 XAF1 XBP1 XPO7 YBX3 YIPF5 YPEL1 YPEL5 YWHAG YWHAH ZBTB10 ZBTB33 ZBTB37 ZBTB38 ZBTB7B ZC3HAV1 ZCCHC2 ZDHHC17 ZDHHC18 ZDHHC21 ZDHHC4 ZEB1 ZEB2 ZFAND5 ZFAT ZFHX3 ZFP36L1 ZFY ZFYVE16 ZFYVE26 ZMAT5 ZMYM2 ZMYND11 ZNF106 ZNF148 ZNF175 ZNF37A ZNF385A ZNF385C ZNF394 ZNF428 ZNF516 ZNF524 ZNF562 ZNF589 ZNF652 ZNF706 ZNF791 ZNF827 ZNG1A ZNRF2 ZYG11B ZYX

Column: 40164_2023_402_MOESM4_ESM.csv--Unnamed_0
Caption: patients at baseline and progression. Seven subclusters were identified in all NK cells (Fig. **4**)  Additional file 4: Table S4. All the marker genes of the 7 clusters in NK cells
Genes (217): ABTB1 AIF1 AKR1C3 ALOX5AP AOAH APOBEC3A APOBEC3C AQP9 ATXN7L3B BASP1 BNIP3L BRI3 C1orf162 C1orf56 C21orf91 C5AR1 CALHM6 CCL3L1 CCR1 CD38 CD3D CD3E CD3G CD44 CD52 CD55 CD69 CD7 CD84 CD8A CD8B CEBPD CEP78 CFD CHST2 CLEC7A CLIC3 CMTM2 CNN2 COTL1 CPPED1 CREB1 CREB5 CRTAP CSF3R CTSD CTSS CX3CR1 CXCR2 CXCR4 DAB2 DAZAP2 DENND3 DENND6A DGKE DOCK5 DRAM2 DUSP1 DUSP11 DUSP2 DUSP21 DYNC1LI1 EGR1 EHBP1L1 EIF1B ELOB ERGIC1 FCER1G FCGR2A FCGR3B FCGRT FGL2 FKBP1A FNBP1 FNBP4 FOS FOXP1 FPR1 FTH1 FTL G0S2 GABARAP GAPT GCA GLUL GMFG GNAQ GZMB GZMK HEBP2 HLA-DPA1 HLA-DRB1 IFIT2 IFIT3 IFITM2 IFITM3 IGF2R IGFBP7 IGSF6 IKBIP IKZF3 IL18RAP IL2RB IL32 IL7R ITM2B JAML JUN JUND KDM4B KLHL36 KLRB1 KLRC1 KLRC2 KLRG1 LAIR2 LAMTOR4 LILRB3 LITAF LRRC25 LRRFIP1 LRRK2 LST1 LTB LY6E MARCKS MCUB MNDA MPZL3 MSRB1 MT2A MXD1 MYO1G NACC2 NAMPT NCF1 NCF2 NCF4 NCOR2 NFIL3 NSL1 NUP214 OGFRL1 PDCD4 PECAM1 PHF20L1 PKN2 PLAC8 PPIL2 PRF1 PROK2 PTEN PTGDS PTGS2 PTMS PYCARD RAB11FIP1 RASSF2 RASSF3 RBM12B RBP7 RESF1 RGS18 RGS2 RIPOR2 RNASEK RNF149 RPS18 RPS4X S100A11 S100A8 S100A9 SAT1 SDCBP SEC14L1 SELL SERPINA1 SIRAL2 SLC25A37 SMAP2 SMCHD1 SNX27 SOD2 SP1 SPON2 SPTSSB STK17A SYNE2 TALDO1 TCF7 TERF2 TFRC THOC5 TLE1 TMEM123 TMEM14B TMEM154 TMIGD2 TNFSF10 TNFSF13B TNFSF14 TNRC6B TUBA1A TYMP TYROBP UBE2D1 USP24 VNN2 VSIR XCL1 XCL2 YPEL3 ZBTB16 ZEB2 ZFP36L1 ZFP36L2 ZNF7

Column: 40164_2023_402_MOESM4_ESM.csv--gene
Caption: patients at baseline and progression. Seven subclusters were identified in all NK cells (Fig. **4**)  Additional file 4: Table S4. All the marker genes of the 7 clusters in NK cells
Genes (215): ABTB1 AIF1 AKR1C3 ALOX5AP AOAH APOBEC3A APOBEC3C AQP9 ATXN7L3B BASP1 BNIP3L BRI3 C1orf162 C1orf56 C21orf91 C5AR1 CALHM6 CCL3L1 CCR1 CD38 CD3D CD3E CD3G CD44 CD52 CD55 CD69 CD7 CD84 CD8A CD8B CEBPD CEP78 CFD CHST2 CLEC7A CLIC3 CMTM2 CNN2 COTL1 CPPED1 CREB1 CREB5 CRTAP CSF3R CTSD CTSS CX3CR1 CXCR2 CXCR4 DAB2 DAZAP2 DENND3 DENND6A DGKE DOCK5 DRAM2 DUSP1 DUSP11 DUSP2 DYNC1LI1 EGR1 EHBP1L1 EIF1B ELOB ERGIC1 FCER1G FCGR2A FCGR3B FCGRT FGL2 FKBP1A FNBP1 FNBP4 FOS FOXP1 FPR1 FTH1 FTL G0S2 GABARAP GAPT GCA GLUL GMFG GNAQ GZMB GZMK HEBP2 HLA-DPA1 HLA-DRB1 IFIT2 IFIT3 IFITM2 IFITM3 IGF2R IGFBP7 IGSF6 IKBIP IKZF3 IL18RAP IL2RB IL32 IL7R ITM2B JAML JUN JUND KDM4B KLHL36 KLRB1 KLRC1 KLRC2 KLRG1 LAIR2 LAMTOR4 LILRB3 LITAF LRRC25 LRRFIP1 LRRK2 LST1 LTB LY6E MARCKS MCUB MNDA MPZL3 MSRB1 MT2A MXD1 MYO1G NACC2 NAMPT NCF1 NCF2 NCF4 NCOR2 NFIL3 NSL1 NUP214 OGFRL1 PDCD4 PECAM1 PHF20L1 PKN2 PLAC8 PPIL2 PRF1 PROK2 PTEN PTGDS PTGS2 PTMS PYCARD RAB11FIP1 RASSF2 RASSF3 RBM12B RBP7 RESF1 RGS18 RGS2 RIPOR2 RNASEK RNF149 RPS18 RPS4X S100A11 S100A8 S100A9 SAT1 SDCBP SEC14L1 SELL SERPINA1 SIRAL2 SLC25A37 SMAP2 SMCHD1 SNX27 SOD2 SP1 SPON2 SPTSSB STK17A SYNE2 TALDO1 TCF7 TERF2 THOC5 TLE1 TMEM123 TMEM14B TMEM154 TMIGD2 TNFSF10 TNFSF13B TNFSF14 TNRC6B TUBA1A TYMP TYROBP UBE2D1 USP24 VNN2 VSIR XCL1 XCL2 YPEL3 ZBTB16 ZEB2 ZFP36L1 ZFP36L2 ZNF7
